Paper: PMC5210316 (part 2 of 3)
Gene lists read by software from the paper's tables and supplementary files (Rummagene). Names were converted to human gene symbols, whatever the organism studied; row order is not kept.

Column: 12859_2016_1432_MOESM2_ESM.xls-gDNA_VS_untr-gene_id
Genes (2295): AAMDC AARS2 AASS ABCA5 ABCB10 ABCF1 ABHD11 ABHD12 ABHD18 ABI1 ABL2 ABTB3 ACAD9 ACADM ACBD7 ACOT9 ACTMAP ACTN4 ACTR3B ACTR8 ACVR1B ACVR2B ADAM17 ADAMTS1 ADAMTS20 ADAP2 ADAT1 ADAT2 ADD3 ADGRF3 ADGRL1 ADK ADNP ADSS2 AFAP1 AFF3 AFF4 AFG2A AGAP1 AGFG1 AGO3 AGPAT3 AGTPBP1 AHCY AHI1 AHNAK2 AHR AIG1 AIMP2 AK3 AKAP1 AKAP10 AKAP9 AKIRIN1 AKIRIN2 AKR7A2 AKR7A3 AKT2 AKT3 ALCAM ALDH6A1 ALG10 ALG12 ALG13 ALG6 ALG8 ALPP ALYREF AMD1 ANAPC16 ANAPC5 ANAPC7 ANK2 ANKIB1 ANKRD10 ANKRD13A ANKRD13D ANKRD16 ANKRD17 ANKRD26 ANKRD28 ANKRD36 ANKRD36C ANKS1A ANO5 ANO6 ANP32A ANP32B ANXA5 AP1S2 AP1S3 AP2B1 AP4M1 AP5S1 APAF1 APBA3 APOLD1 APOOL APP APPBP2 APPL1 APPL2 APTX ARB2A ARF1 ARF4 ARFRP1 ARHGAP17 ARHGAP21 ARHGAP26 ARHGEF12 ARHGEF2 ARHGEF26 ARHGEF39 ARID1A ARID1B ARID2 ARID4B ARIH1 ARIH2 ARL1 ARL10 ARL14EP ARL16 ARMC10 ARMC8 ARMH4 ARPC2 ARRDC1 ARSG ARSK ARVCF ASAP1 ASCC3 ASH1L ASH2L ASNS ASPM ASPSCR1 ASS1 ATAD1 ATAD2 ATAD3B ATAD5 ATF2 ATF3 ATF7IP ATG12 ATG4C ATM ATP11A ATP1A1 ATP2A2 ATP5F1A ATP5F1C ATP5MC2 ATP6V0A1 ATP6V1A ATPSCKMT ATRNL1 ATRX ATXN1 ATXN2 ATXN2L ATXN7 AUNIP AURKA AURKB AUTS2 AVL9 B3GALNT2 B4GALT5 BACE2 BASP1 BAZ2A BBC3 BBX BCAP29 BCAS2 BCAS3 BCAS4 BCL10 BCL11B BCL2L12 BCL2L13 BCL7C BCR BDP1 BIRC6 BIVM BKGD BLCAP BLM BLMH BLTP3B BMAL2 BMP6 BMP7 BORA BPHL BPNT1 BPTF BRAF BRCA1 BRCA2 BRCC3 BRD8 BRI3BP BRIP1 BRWD1 BRWD3 BTBD2 BTBD3 BTBD9 BTF3L4 BUB3 C11orf58 C14orf119 C15orf40 C17orf67 C17orf75 C19orf25 C19orf47 C1orf159 C1orf21 C1orf50 C21orf58 C2CD5 C2orf68 C5orf15 C6orf62 C9orf85 CAB39 CABIN1 CABLES2 CACNA1C CACNA2D3 CADM1 CALCOCO1 CALCOCO2 CALU CAMKK2 CAMSAP2 CAND1 CAPN15 CAPN2 CAPN7 CARD8 CARMIL1 CARS2 CASP2 CBFA2T2 CBR4 CBX5 CBY1 CC2D1B CCAR1 CCDC125 CCDC136 CCDC14 CCDC15 CCDC18 CCDC66 CCDC77 CCDC8 CCDC88A CCDC91 CCNB1 CCNC CCND1 CCNH CCNT1 CCNYL1 CCT3 CCT4 CCT5 CCT6A CCT8 CD164 CD46 CD99L2 CDC14A CDC16 CDC27 CDC42BPA CDC42EP1 CDC73 CDCA7 CDH2 CDHR3 CDK12 CDK13 CDK18 CDKL1 CDKN2A CEACAM19 CEBPZOS CELF1 CENATAC CENPC CENPF CENPH CENPI CENPK CENPL CENPM CENPN CENPU CENPV CEP104 CEP170 CEP350 CEP57L1 CEP76 CEP78 CEP83 CEP89 CEP95 CEP97 CERCAM CERS5 CERT1 CFAP418 CFDP1 CFLAR CHAF1A CHAF1B CHD1 CHD1L CHD2 CHD6 CHEK1 CHMP5 CHP1 CHPT1 CHSY1 CHSY3 CHTOP CINP CISD1 CKAP2 CKB CLASP2 CLCN7 CLHC1 CLINT1 CLIP1 CLMN CLMP CLNS1A CLPB CLPTM1L CLPX CLSPN CLSTN1 CMBL CMC1 CMSS1 CNBP CNIH4 CNOT1 CNOT10 CNOT2 CNOT4 CNOT9 CNPY3 CNPY4 CNTLN CNTNAP3B COA1 COA7 COCH COG3 COG5 COG6 COG7 COG8 COL25A1 COL6A2 COL6A3 COMT COP1 COPS3 COQ4 COQ8A CORO1C COX11 COX15 COX18 COX20 CPAP CPD CPLX1 CPSF2 CPSF6 CREB5 CRHR1 CRISPLD1 CRK CRLF3 CRLS1 CROCC CS CSAD CSDE1 CSE1L CSK CSNK1D CSNK1E CSNK2A1 CSNK2A2 CSPP1 CSTF3 CTDSPL2 CTH CTSB CTSC CTTNBP2 CUL1 CUL3 CUL4A CUTC CYCS CYFIP2 CYP20A1 CYP2R1 DAPK3 DARS1 DARS2 DAZAP1 DBF4 DBF4B DBT DCAF16 DCAF6 DCAKD DCLRE1C DCPS DCTN6 DCUN1D4 DCUN1D5 DDB2 DDHD2 DDOST DDRGK1 DDX11 DDX17 DDX24 DDX39A DDX46 DDX54 DDX55 DDX59 DEAF1 DEGS1 DEK DENND10 DENND4A DENND4B DENND5A DENND6A DESI2 DFFA DGCR6 DGCR6L DGKD DGKE DGKH DHCR24 DHDDS DHFR DHRS4L2 DHRS7B DHTKD1 DHX34 DHX36 DHX9 DIAPH1 DIAPH3 DIDO1 DIP2C DLST DLX2 DMAC2L DMKN DMTF1 DNAH14 DNAJA3 DNAJB1 DNAJB6 DNAJC1 DNAJC11 DNAJC21 DNAJC22 DNAJC24 DNAJC30 DNAJC7 DNAJC9 DNASE1 DNM1 DNM1L DNMT1 DOC2A DOCK3 DOCK7 DPCD DPY19L2 DPY19L3 DPY19L4 DRAM2 DRD4 DRG1 DSP DTL DTWD2 DYM DYNC1H1 DYNC2H1 DYRK4 DZIP1 E2F2 E2F3 E2F5 E2F8 EBPL ECD ECHDC1 ECPAS ECT2 EDC3 EDRF1 EEF1A1 EEF1D EEF2 EEF2K EFCAB3 EFNA5 EFTUD2 EHBP1 EID2B EIF2AK2 EIF2AK4 EIF2B1 EIF2S3 EIF3A EIF3D EIF3E EIF3K EIF3L EIF3M EIF4EBP1 EIF4G3 ELF2 ELOF1 ELOVL2 ELOVL5 ELP2 ELP6 EMB EMC1 EMC8 EMG1 EML4 EMP2 ENAH ENDOV ENO1 ENO3 ENOPH1 ENOSF1 ENPP4 ENSA EP300 EP400 EPB41 EPB41L2 EPHA7 EPHB4 EPRS1 EPS15 ERBB4 ERBIN ERC1 ERCC3 ERCC8 ERGIC2 ERI3 ERICH1 ESCO2 ESPL1 ETFA ETNK1 EVC EVI5 EVL EXD3 EXOC8 EXOG EXOSC10 EXOSC2 EXT1 EYA3 EYA4 EZH1 EZH2 FADS1 FAF1 FAM120AOS FAM120B FAM133B FAM13B FAM149B1 FAM169A FAM184A FAM185A FAM20B FAM216A FAM219A FAM221A FAM234B FAM3A FAM3C FAM89A FAM91A1 FANCA FANCB FANCC FANCD2 FANCI FANCL FAR1 FARP1 FASN FASTKD1 FBLIM1 FBXL12 FBXL16 FBXL18 FBXL20 FBXL4 FBXO17 FBXO22 FBXO27 FBXO28 FBXW11 FBXW8 FCF1 FDFT1 FDPS FERMT2 FGF9 FGFR3 FHIT FKBP14 FKBP3 FKRP FLNB FMN2 FNBP1L FNDC3A FOXJ3 FOXK1 FOXK2 FOXN4 FOXO1 FOXO3 FOXP2 FOXRED2 FRA10AC1 FRMPD4 FTCDNL1 FUBP1 FUBP3 FXR1 FYCO1 FZD3 GABPB2 GALNT11 GALNT13 GAN GAPDH GARNL3 GARRE1 GARS1 GART GAS2L3 GAS6 GATA6 GATD1 GCFC2 GCLC GCN1 GDAP2 GDPD1 GEMIN4 GEMIN6 GEMIN8 GEN1 GFM2 GFPT1 GFRA1 GGA2 GGCX GGPS1 GIGYF2 GINM1 GINS1 GINS2 GINS4 GIT2 GJC1 GK GK5 GLMN GLO1 GLRX3 GLS GLUL GMCL1 GMPS GNA12 GNAI3 GNAL GNAQ GNAS GNB1 GNB4 GNB5 GNE GNG4 GNGT1 GNL3 GNL3L GNPNAT1 GOLGA3 GOLGA7 GOPC GOSR1 GPALPP1 GPATCH2 GPATCH2L GPATCH8 GPBP1 GPBP1L1 GPC6 GPI GPLD1 GPM6A GPM6B GPN2 GPR157 GPR180 GPRC5A GPRIN1 GPSM2 GRB14 GRID1 GRK3 GRSF1 GSPT1 GSR GSTCD GSTZ1 GTF2H3 GTF2IRD1 GTF3C1 GTF3C5 GTF3C6 GTPBP3 GUCY1A1 GVQW3 GXYLT2 H1-2 H2AZ2 H2BC11 H2BC5 H3-3A H4C3 H6PD HACD3 HACE1 HAPSTR1 HASPIN HAUS2 HAUS6 HBP1 HBS1L HDGFL2 HDIP1 HDLBP HEATR1 HEATR3 HECTD4 HELB HELLS HEMK2 HEXB HILPDA HINT1 HIP1 HIPK1 HIVEP2 HK2 HLCS HLTF HM13 HMGA2 HMGB2 HMGB3 HMGXB4 HNRNPA1L2 HNRNPA2B1 HNRNPC HNRNPF HNRNPR HNRNPU HNRNPUL1 HOMER2 HOXB3 HOXB7 HP1BP3 HPRT1 HPS4 HRK HS3ST3A1 HSD17B12 HSDL2 HSPA4L HSPA6 HSPA8 HSPD1 HYCC2 IBA57 ICE2 ICMT IDH3A IFNAR1 IFNAR2 IFT140 IFT22 IFT57 IGDCC4 IGF1R IGF2BP1 IGF2BP2 IGF2BP3 IGFBP7 IGSF3 IKBIP IKZF3 ILF3 IMMP1L IMMP2L ING3 INIP INTS11 INTS14 INTS6 INTS8 INVS IPO5 IPO7 IQCB1 IRAK1 IRAK1BP1 ISG15 ISG20L2 IST1 ITFG1 ITFG2 ITGAE ITGAV ITGB3BP ITM2B ITPA IVD JARID2 JMJD1C JPT1 KANK2 KANSL1 KANSL2 KANSL3 KAT6A KAT7 KAT8 KATNBL1 KCNB2 KCNC4 KCNG3 KCNQ5 KCTD15 KCTD2 KDM3B KDM5C KDM7A KHDC1 KIAA1143 KIAA1586 KIAA1958 KICS2 KIF18B KIF1B KIF1C KIF2A KIF3C KIFC1 KIN KLF12 KLHL11 KLHL15 KLHL21 KLHL22 KLHL27 KLHL42 KMT2E KMT5A KNL1 KNOP1 KNSTRN KNTC1 KPNA1 KPNA4 KRCC1 KRIT1 KRR1 KXD1 L2HGDH L3MBTL4 LAMA5 LAMB2 LAMP2 LAMTOR3 LANCL2 LARGE1 LARP1 LARP1B LARP4 LARP4B LARS1 LCLAT1 LCOR LCORL LEF1 LEMD3 LHFPL3 LHFPL6 LIAS LIG3 LIMD1 LMBR1 LMLN LMNB1 LMO7 LMTK2 LNPEP LNPK LONP1 LONP2 LONRF2 LONRF3 LPP LRCH3 LRIG2 LRP11 LRP1B LRPPRC LRR1 LRRC37B LRRC40 LRRC47 LRRC57 LRRC58 LRRTM4 LSM11 LSM14A LSM4 LSM7 LUC7L LUC7L3 LYRM2 LYRM7 LYST LZIC MAD2L1 MAGI3 MAGT1 MALSU1 MALT1 MAML1 MAN1A1 MAN1B1 MAN2A1 MAP2K5 MAP3K10 MAP3K13 MAP3K2 MAP3K21 MAP4K5 MAP7 MAP7D3 MAPK13 MAPK14 MAPK1IP1L MAPK4 MAPK8 MAPK9 MAPKAPK5 MARCHF5 MARCHF6 MARK1 MARK3 MASTL MATCAP2 MATR3 MAU2 MAVS MBD5 MBTD1 MCAT MCCC1 MCEE MCM10 MCM3AP MCM4 MCM8 MCM9 MCOLN2 MCOLN3 MCUR1 MDC1 MDM2 MDM4 MDN1 ME2 MEAF6 MECOM MED13 MED13L MED14 MED15 MED18 MED21 MED22 MED24 MED28 MED29 MED9 MELK METAP1D METTL14 METTL23 METTL25B METTL2A METTL2B METTL6 METTL8 MFN1 MFSD11 MGAT1 MGAT4A MGME1 MIB1 MICAL3 MICALL1 MID1 MINDY2 MINPP1 MIS18A MKLN1 MLLT10 MLLT3 MLST8 MLXIP MMACHC MMS22L MND1 MON2 MORC2 MORF4L1 MORN1 MPHOSPH8 MPHOSPH9 MPRIP MRE11 MRNIP MRPL14 MRPL19 MRPL20 MRPL23 MRPL42 MRPS10 MRPS23 MRPS27 MRPS30 MRTFA MRTO4 MSANTD2 MSANTD4 MSH3 MSRB1 MSRB3 MST1 MSTO1 MTARC1 MTCH1 MTCL1 MTCL2 MTDH MTERF1 MTHFD1 MTHFD1L MTIF3 MTMR12 MTMR7 MTPAP MTR MTREX MTRFR MTRR MTX2 MXI1 MXRA7 MYBL2 MYCBP2 MYH10 MYNN MYO5A MYO6 MYO9A MYSM1 MZF1 N4BP1 N4BP2L2 NAA20 NAA25 NAA35 NAA38 NAA50 NAAA NACC1 NADSYN1 NAE1 NAGA NAP1L1 NAP1L4 NAPB NAPEPLD NASP NBEA NBPF1 NBPF3 NCAPD2 NCAPG NCAPG2 NCBP3 NCKAP1 NCOA5 NCOR1 NCR3LG1 NDC80 NDE1 NDUFA10 NDUFAB1 NDUFAF2 NDUFAF6 NDUFB1 NDUFS1 NDUFV3 NEBL NEIL1 NEMP1 NEO1 NETO2 NEU3 NF1 NFAT5 NFATC2IP NFE2L1 NFE2L2 NFIA NFX1 NGEF NGLY1 NGRN NHSL1 NIBAN1 NIF3L1 NINL NIPA1 NIPAL3 NIPBL NKAIN2 NKAP NLE1 NLGN1 NLK NMNAT1 NMT2 NOB1 NOC3L NOC4L NOCT NOL10 NOL11 NOLC1 NOM1 NONO NOP53 NOP58 NOPCHAP1 NOTCH2 NPAS1 NPAT NPC1 NPIPA5 NPIPB11 NPIPB5 NPLOC4 NPM1 NR2C1 NR6A1 NRF1 NRN1 NSD1 NSD2 NSD3 NSRP1 NSUN3 NSUN4 NT5C3B NTPCR NUBPL NUCKS1 NUDT19 NUFIP2 NUMBL NUP107 NUP153 NUP155 NUP205 NUP210 NUP214 NUP43 NUP50 NUP54 NUP85 NUP88 NUP98 NVL NXPE3 OCIAD1 ODAD2 ODF2 ODF2L ODR4 OGA OGT OIP5 OLA1 OPA1 OPA3 ORAI2 ORC2 ORC3 ORC4 ORC5 OSBPL6 OSBPL8 OSBPL9 OSGEPL1 OTUD4 OTUD7A OXR1 P3H4 P4HB PABIR3 PABPC1 PAFAH1B1 PAICS PAIP2 PAIP2B PAM PAN3 PANK1 PANK2 PANK3 PAQR5 PARD3 PARN PARP4 PARPBP PATJ PAWR PAX3 PBX1 PBX3 PCBP2 PCCB PCDH7 PCDH9 PCF11 PCGF6 PCID2 PCLO PCM1 PCMTD1 PCNX2 PCSK6 PCYOX1L PDCD2L PDCD5 PDCD6IP PDE10A PDE12 PDE3A PDE3B PDE4DIP PDE7A PDE8A PDK1 PDP2 PDPR PDS5A PDSS1 PDXDC1 PDZD8 PEG10 PEX13 PEX26 PFAS PFKFB3 PGAP1 PGBD1 PGBD4 PGGT1B PGK1 PGLS PGM2 PGM2L1 PGPEP1 PGS1 PHACTR4 PHAX PHC3 PHF14 PHF3 PHF7 PHIP PHKA1 PHKA2 PHRF1 PHYKPL PI4K2B PI4KA PIAS1 PIAS4 PIGM PIGN PIGO PIK3C2A PIK3R1 PIK3R4 PIKFYVE PILRB PIN4 PIP4K2A PIP5K1A PIP5K1C PITPNB PKD1 PKD2 PKM PKN2 PKNOX1 PKP4 PLAG1 PLAGL2 PLBD2 PLCB1 PLCXD1 PLD3 PLEKHA3 PLEKHA5 PLEKHB2 PLSCR1 PM20D2 PMS1 PNISR PNPLA3 POC1B POFUT1 POGZ POLA1 POLDIP3 POLE POLE2 POLG POLG2 POLH POLK POLQ POLR1A POLR1E POLR2B POLR2D POLR2F POLR2G POLR3A POLR3D POLR3E POM121 POP4 POPDC1 POU2F1 POU6F1 PPA1 PPARG PPCDC PPHLN1 PPIA PPIE PPIH PPIL2 PPIL4 PPM1K PPP1R12A PPP1R12B PPP1R3B PPP2R2A PPP2R3B PPP3CB PPP3CC PPP4R2 PPP4R3A PPP5C PPP6R2 PPP6R3 PRC1 PRDM4 PRELID2 PRIM2 PRKACB PRKAR2A PRKCI PRKCSH PRKD3 PRKDC PRKG1 PRKRA PRKRIP1 PRODH PROSER3 PROX1 PRPF38A PRPF39 PRPF4 PRR14L PRRC2C PRRG4 PRSS12 PSAT1 PSIP1 PSMB2 PSMB5 PSMD11 PSMD12 PSMD14 PSMD4 PSMD7 PSMD8 PSME3IP1 PSME4 PSMF1 PSPC1 PSPH PTBP2 PTCH1 PTEN PTER PTGES3 PTPN13 PTPN14 PTPN18 PTPRG PTPRS PTRH2 PUM1 PUM2 PUM3 PURA PURG PUS1 PUS7 PUS7L PWWP2A PWWP3A PXMP4 PYGL QRSL1 QSER1 R3HDM1 R3HDM2 RAB10 RAB11FIP3 RAB11FIP4 RAB12 RAB1A RAB21 RAB39A RAB3GAP2 RAB6B RAB7A RABEP1 RABGAP1L RACK1 RAD1 RAD18 RAD23A RAD50 RAD52 RAD54B RAD9B RAF1 RALGAPA1 RANBP17 RAP1B RARS2 RASAL2 RASEF RAVER2 RB1CC1 RBAK-RBAKDN RBBP4 RBBP5 RBBP7 RBBP9 RBFOX2 RBL1 RBM12B RBM20 RBM26 RBM27 RBM28 RBM3 RBM39 RBM4 RBM5 RBM6 RBMX RBSN RC3H1 RCAN3 RCC1 RCC2 RCN2 RCOR3 RDH13 REEP4 REEP5 REL RERE REV1 REV3L RFC2 RFC3 RFC5 RFWD3 RFX3 RFX7 RFXAP RGS9BP RHEB RHOQ RIC1 RIF1 RILPL1 RINL RIPOR2 RMND5B RNASEH2A RNF113A RNF114 RNF125 RNF135 RNF138 RNF145 RNF149 RNF187 RNF213 RNF24 RNF8 RNFT2 RNGTT RNPS1 ROBO1 ROBO2 ROCK2 RORA RPA3 RPAIN RPAP2 RPE RPGR RPL10 RPL12 RPL14 RPL15 RPL18A RPL19 RPL23 RPL27A RPL28 RPL30 RPL31 RPL32 RPL34 RPL37 RPL37A RPL39 RPL5 RPL7A RPL7L1 RPLP1 RPP14 RPP30 RPRD1A RPS12 RPS14 RPS16 RPS19 RPS2 RPS20 RPS29 RPS3A RPS4X RPS6 RPS6KB1 RPS9 RPSA RRAGD RRP36 RRP7A RSL1D1 RSPH3 RSRC2 RTKN2 RUBCNL RUFY2 S100PBP SAMD4B SAMD5 SAR1A SARS1 SASS6 SATB2 SCAF11 SCAF4 SCAF8 SCARB1 SCFD1 SCMH1 SCNN1D SCO1 SDCCAG8 SDE2 SDHA SDHAF1 SDHAF4 SDHC SDK1 SEC14L1 SEC24A SEC31A SEC63 SEH1L SELENOF SELENOI SELENOO SEMA6A SENP6 SEPHS1 SEPTIN2 SERBP1 SERINC3 SET SETD2 SETD5 SETDB1 SETDB2 SF3A2 SF3A3 SF3B3 SFMBT2 SFPQ SFSWAP SFT2D2 SFXN1 SFXN2 SGO1 SGPP2 SGTB SH2D4A SH3GLB1 SH3RF3 SHLD2 SHOC2 SHTN1 SIK2 SIMC1 SIN3B SINHCAF SIPA1L3 SIRAL2 SIRPA SIRT2 SKA1 SKI SKIC8 SKP1 SLAIN1 SLC12A6 SLC13A4 SLC15A1 SLC16A1 SLC16A10 SLC16A14 SLC17A5 SLC19A2 SLC1A5 SLC20A2 SLC22A23 SLC23A2 SLC25A16 SLC25A17 SLC25A27 SLC25A29 SLC25A3 SLC25A33 SLC25A37 SLC25A6 SLC26A2 SLC30A4 SLC30A5 SLC30A6 SLC31A1 SLC33A1 SLC35A3 SLC35D4 SLC35E2B SLC35F1 SLC35F5 SLC38A1 SLC39A14 SLC43A1 SLC60A2 SLC66A1 SLC6A15 SLC7A1 SLC7A11 SLC7A2 SLC9A7 SLC9B2 SLFN11 SLFN13 SLIT2 SLK SLX9 SMAD5 SMARCAD1 SMARCC1 SMARCD2 SMC4 SMC6 SMG1 SMIM11 SMPD4 SMU1 SMYD4 SNAP23 SNAP29 SNAPC1 SNAPC3 SNF8 SNRNP40 SNRNP48 SNRNP70 SNRPD1 SNRPD3 SNUPN SNX1 SNX12 SNX22 SNX24 SNX4 SNX5 SOAT1 SOBP SON SORBS1 SOS1 SOX13 SPAG9 SPATA24 SPATS2 SPC24 SPECC1 SPEN SPG7 SPPL2A SPRING1 SPRTN SPRYD7 SPTBN2 SRD5A3 SREBF2 SREK1 SRFBP1 SRGAP1 SRP54 SRP72 SRP9 SRPK1 SRPK2 SRR SRRM1 SRRM2 SRRT SRSF11 SRSF3 SRSF4 SS18 SS18L1 SSBP1 SSBP2 SSH1 SSR3 ST3GAL2 ST7L STAG2 STAM STARD13 STAU1 STEEP1 STIL STK32C STK33 STK38 STK4 STOX1 STRIP2 STRN3 STT3A STUM STX2 STX7 SUFU SUGT1 SUMF2 SUMO2 SUPT3H SUV39H2 SYAP1 SYDE2 SYMPK SYNJ2BP SYT11 TAF1B TAF1D TAF2 TAF4B TAF6 TAF8 TAMM41 TANGO2 TAP1 TARBP1 TARDBP TARS1 TASOR TASOR2 TBC1D14 TBC1D15 TBC1D22A TBC1D23 TBCB TBCD TBCK TBL1X TBX18 TCERG1 TCFL5 TCP11L1 TCTA TCTN1 TDG TDRD3 TDRP TEAD1 TEKT4 TENM3 TENT2 TET1 TEX15 TEX9 TFAP2A TFDP2 TGDS TGFBR3 TGOLN2 THAP12 THAP4 THEM4 THOC3 THOC5 THOP1 THRAP3 THUMPD2 TIAL1 TICRR TIGD1 TIMELESS TIMM29 TIMM50 TIMM8A TIMMDC1 TIPIN TLCD2 TLK1 TLK2 TM2D1 TM7SF3 TM9SF4 TMCC1 TMED4 TMED5 TMEM120B TMEM161A TMEM165 TMEM185B TMEM192 TMEM209 TMEM245 TMEM263 TMEM268 TMEM38B TMEM39A TMEM41B TMEM44 TMEM63A TMEM67 TMEM74B TMOD3 TMPO TMT1A TMTC4 TNFRSF13C TNPO1 TNRC18 TNRC6A TOM1L1 TOMM20 TOP2A TOP2B TOP3A TOP6BL TOR1AIP2 TPCN1 TPD52L2 TPH1 TPP2 TPT1 TRAF2 TRAF3 TRAF6 TRAM1 TRAP1 TRAPPC3 TRIM26 TRIM27 TRIM33 TRIM37 TRIM56 TRIM65 TRIM69 TRIO TRIT1 TRMT13 TRMT2B TRMT61B TRPC1 TRPM7 TRPS1 TRUB2 TSC22D1 TSC22D3 TSEN2 TSHZ2 TSHZ3 TSLIG3C TSR1 TTC17 TTC19 TTC28 TTC39A TTC5 TTC7B TTC9C TTF2 TTK TTLL7 TUBA1B TUBA1C TUBG2 TULP3 TUSC3 TUT4 TVP23B TXNDC9 TXNL4A TYW5 UACA UBA2 UBAC2 UBC UBE2B UBE2D2 UBE2D3 UBE2E1 UBE2E2 UBE2E3 UBE2G2 UBE2K UBE2N UBE3A UBE3C UBE3D UBIAD1 UBOX5 UBR3 UBXN2A UBXN7 UCHL1 UCHL5 UCK2 UGGT1 UGGT2 UGT8 UHRF2 ULBP1 UNC13B UNG UNK UPF3A UPK3B URB1 URGCP URI1 USF2 USP1 USP11 USP15 USP16 USP22 USP31 USP34 USP40 USP47 USP48 UTP23 VAC14 VASH1 VCAN VDAC1 VGLL3 VGLL4 VHL VKORC1L1 VMO1 VOPP1 VPS29 VPS35 VPS36 VPS41 VPS45 VPS53 VRK1 VSIG10 VTI1A WAC WAPL WBP4 WDR12 WDR26 WDR3 WDR33 WDR4 WDR45B WDR73 WDR74 WDR77 WEE1 WIPF1 WLS WNK1 WRN WSB1 WTAP WWOX XIAP XKR6 XNDC1N XPNPEP3 XPO1 XPO5 XPO6 XPO7 XPOT XRCC2 XRCC5 XTBD1 XYLB YAF2 YARS1 YARS2 YBEY YBX3 YIPF4 YLPM1 YME1L1 YTHDC2 YWHAE YWHAH YY1 YY1AP1 ZBED8 ZBED8L ZBTB11 ZBTB25 ZBTB35 ZC3H11A ZC3H13 ZC3H14 ZC3H7B ZC3H8 ZCCHC17 ZCCHC7 ZDHHC14 ZDHHC16 ZDHHC17 ZDHHC2 ZDHHC20 ZEB1 ZEB2 ZFAND3 ZFAND4 ZFHX4 ZFP14 ZFP30 ZFP64 ZFP69B ZFP82 ZFR ZFYVE9 ZIC5 ZMYM1 ZMYM4 ZMYND11 ZNF101 ZNF121 ZNF136 ZNF138 ZNF146 ZNF155 ZNF169 ZNF221 ZNF226 ZNF227 ZNF232 ZNF234 ZNF235 ZNF248 ZNF254 ZNF264 ZNF267 ZNF274 ZNF276 ZNF277 ZNF28 ZNF282 ZNF283 ZNF292 ZNF3 ZNF324B ZNF326 ZNF329 ZNF331 ZNF337 ZNF33A ZNF346 ZNF37A ZNF382 ZNF383 ZNF397 ZNF398 ZNF420 ZNF426 ZNF43 ZNF431 ZNF440 ZNF445 ZNF451 ZNF460 ZNF461 ZNF483 ZNF500 ZNF507 ZNF514 ZNF516 ZNF519 ZNF526 ZNF527 ZNF529 ZNF536 ZNF543 ZNF546 ZNF552 ZNF554 ZNF555 ZNF557 ZNF562 ZNF566 ZNF567 ZNF568 ZNF570 ZNF571 ZNF573 ZNF577 ZNF582 ZNF584 ZNF586 ZNF587 ZNF589 ZNF594 ZNF608 ZNF611 ZNF614 ZNF619 ZNF620 ZNF621 ZNF623 ZNF638 ZNF639 ZNF644 ZNF652 ZNF66 ZNF675 ZNF678 ZNF681 ZNF70 ZNF704 ZNF706 ZNF708 ZNF710 ZNF711 ZNF714 ZNF721 ZNF724 ZNF749 ZNF765 ZNF77 ZNF780B ZNF789 ZNF790 ZNF791 ZNF793 ZNF800 ZNF829 ZNF83 ZNF839 ZNF850 ZNF852 ZNF875 ZNF891 ZNF91 ZNF92 ZP3 ZRANB3 ZSCAN18 ZSCAN21 ZSCAN30 ZSWIM6 ZYG11A ZYG11B ZZZ3

Column: 12859_2016_1432_MOESM2_ESM.xls-siADAR_VS_siApo-gene_id
Genes (1341): AADAT AASS ABCC4 ABCD3 ABHD11 ABHD18 ABL2 ACADM ACBD7 ACO2 ACTB ACVR1B ADIPOR2 ADPRM AFF1 AFMID AGAP1 AGO3 AGRN AGTPBP1 AHR AK3 AKAP17A AKAP5 AKAP9 AKR7A3 AKT2 AKT3 ALCAM ALDH3A2 ALDH6A1 ALG12 ALG13 ALG8 ALKBH3 ALKBH5 ALYREF AMD1 AMZ2 ANAPC1 ANAPC16 ANAPC5 ANKIB1 ANKRD10 ANKRD16 ANKRD17 ANKRD27 ANKRD36 ANKRD36C ANKRD49 ANKRD54 ANP32E AP1S3 AP2B1 APAF1 APEX1 APIP APOLD1 APOOL ARAP1 ARHGAP11A ARHGAP42 ARHGAP5 ARHGEF3 ARHGEF39 ARID3A ARIH1 ARIH2 ARL1 ARL10 ARL14EP ARL17A ARMC10 ARNT2 ARRDC1 ASAP2 ASCC2 ASNS ASRGL1 ASTN1 ATAD2 ATAD5 ATF3 ATF6 ATF7IP ATG12 ATG2B ATM ATP1B1 ATP2A2 ATPAF1 ATXN2 ATXN3 AUTS2 AVL9 AXIN1 B3GALNT2 B3GNT5 BAZ1B BBS4 BCAS2 BCAS4 BCL10 BCL7A BHLHE41 BIRC5 BKGD BLCAP BLM BLTP3B BMAL2 BPNT1 BRCA2 BRCC3 BRF1 BRI3BP BRIP1 BTBD2 BTBD3 BTF3L4 BUB1 BUB3 BUD23 C11orf58 C15orf40 C19orf25 C19orf47 C1QTNF6 C21orf58 C5orf34 CABIN1 CACNB4 CADM1 CALCOCO2 CAMKK1 CAMTA2 CAND1 CAP1 CARD8 CARHSP1 CBX2 CBX5 CC2D1A CCAR1 CCAR2 CCDC102A CCDC125 CCDC15 CCDC25 CCDC66 CCDC74B CCND1 CCND2 CCNYL1 CCT8 CD46 CDC25B CDC42BPA CDC42BPB CDCA7L CDK11A CDK12 CDK13 CDK18 CDK5RAP3 CDK6 CDKN2A CEACAM19 CEBPZOS CELF1 CENPC CENPH CENPI CENPL CENPM CENPN CENPO CENPV CEP104 CEP112 CEP170 CEP72 CEP78 CEP89 CEP97 CFAP69 CFLAR CHAF1A CHAF1B CHD1L CHD2 CHD3 CHD9 CHEK1 CHMP4C CHMP5 CHP1 CHPF2 CHST10 CISD1 CIT CKAP2 CLASP2 CLASRP CLCN2 CLCN7 CLIP1 CLPB CLPX CMC2 CNBP CNOT4 CNPY3 COA1 COG7 COG8 COL4A2 COLGALT1 COMT COMTD1 COQ4 COQ8A COTL1 COX11 COX15 COX18 COX7A2L CPLANE1 CPNE2 CPSF6 CRHR1 CRK CSE1L CSF1 CSNK1D CTBP1 CTDSPL2 CTSB CTTN CWF19L2 CYCS CYP20A1 CYTH3 DAGLA DAGLB DARS2 DAZAP1 DAZAP2 DBF4 DBT DCAF16 DCAF7 DDA1 DDHD2 DDOST DDX11 DDX18 DDX39A DDX46 DDX55 DDX6 DEGS1 DENND3 DENND6A DESI1 DESI2 DFFA DGCR2 DGKE DGKH DHFR DHTKD1 DHX37 DHX9 DIAPH3 DIDO1 DIS3 DLG1 DLGAP5 DLST DMAC2L DMTF1 DMXL1 DNAH14 DNAJA3 DNAJC13 DNAJC24 DNM1 DNM1L DOCK4 DOCK5 DOP1A DPY19L1 DPY19L4 DPYSL5 DR1 DRG1 DROSHA DTWD2 DYNC2H1 DYRK1B DZIP1 DZIP1L E2F3 EBPL EDEM3 EEF1D EEF2 EEF2K EEPD1 EFNA5 EFR3B EHMT1 EI24 EIF1AD EIF2AK2 EIF2S3 EIF3K EIF3M EIF4G2 ELOB ELOVL5 ELP2 EMB EMC1 EMILIN3 EMP2 EN2 ENAH ENDOV ENOSF1 ENSA EPHA7 EPM2AIP1 ERBB4 ERC1 ERCC4 ERO1A ESPL1 ESYT2 EVC EXO1 EXOC6B EXOC8 EXOG EXOSC10 EXOSC2 EXT1 EXTL3 EZH1 FAF1 FAM13B FAM20B FAM20C FAM216A FAM3C FAM8A1 FANCA FANCB FANCD2 FANCL FAR1 FARP1 FASTKD4 FBLIM1 FBXL15 FBXL16 FBXL18 FBXL19 FBXL20 FBXO17 FBXW8 FCF1 FEM1A FEM1C FIRRM FKBP8 FLNB FLYWCH1 FLYWCH2 FN3KRP FNDC10 FOXA2 FOXF2 FOXN4 FOXRED2 FREM2 FUBP1 FUBP3 FUNDC2 FYCO1 FZD3 GABPB2 GALNT18 GAMT GAN GAREM2 GARRE1 GART GAS2L3 GATD1 GCFC2 GCN1 GDAP2 GEMIN4 GEMIN8 GFPT1 GGCX GGT7 GINM1 GINS1 GINS2 GINS4 GIT2 GJC1 GK GK5 GLMN GMCL1 GMPS GNB4 GNE GNG4 GNGT1 GNL3L GNPNAT1 GOLGA3 GOPC GPALPP1 GPATCH2L GPC6 GPD1L GPI GPN2 GPR63 GPSM2 GPT2 GRK3 GRSF1 GSPT1 GSR GSS GSTZ1 GTF2H2 GTF2H3 GTSE1 GUF1 GXYLT2 H2AZ2 H2BC11 H4C8 H6PD HAPSTR1 HASPIN HAUS2 HCFC1 HEATR1 HEATR3 HELB HELLS HES4 HIBADH HILPDA HINT1 HIVEP2 HJURP HLTF HMBS HMGA2 HMGB2 HMGXB4 HNRNPA1L2 HNRNPF HNRNPR HNRNPU HOMER2 HOXA13 HOXB3 HP1BP3 HPS4 HPS5 HSCB HSP90B1 HSPA4L HSPA6 HSPD1 HSPG2 HUS1 HUWE1 HYCC2 ICE2 ICMT IER5 IFRD1 IFT54 IGF2BP1 IKZF3 IMMP1L IMMT INCENP INIP INO80D INSIG1 INSR INTS11 IPO5 IPO9 IQCB1 IQGAP1 IRAK1BP1 IRF2BP2 IRX3 ISG15 ISG20L2 ITCH ITFG2 ITGA4 ITGA6 ITGAV ITPR2 IVNS1ABP JADE1 JAG2 JOSD1 KANK2 KANSL1 KANSL2 KAT7 KAT8 KBTBD11 KBTBD6 KCNQ4 KCNQ5 KDM5C KIAA0930 KIAA1143 KIAA1586 KIAA1671 KIAA1958 KICS2 KIF11 KIF15 KIF18B KIF1C KIF26A KIF3A KLF12 KLHL11 KLHL27 KMT2C KNL1 KNOP1 KNSTRN KNTC1 KRAS KRR1 KRT8 L2HGDH LAMA4 LAMC1 LAMP1 LARS1 LASP1 LENG8 LGALS3 LGMN LHX4 LIG3 LIMD1 LNPEP LNPK LONP2 LONRF2 LPCAT1 LPGAT1 LPP LRCH3 LRIG1 LRIG2 LRP2 LRPAP1 LRPPRC LRRC14 LRRC47 LSM11 LSM14A LUC7L3 LURAP1 LYRM2 LYRM7 LZIC LZTR1 MAD2L1 MAEA MAGI3 MAGT1 MAN1A2 MANBAL MAP3K21 MAP3K7 MAPK8IP1 MARCKSL1 MARK3 MATR3 MAVS MBD1 MBNL1 MCL1 MCM10 MCM3 MCM3AP MCM4 MCM8 MCOLN2 MCOLN3 MCUR1 MDM2 MDM4 MECOM MED1 MED13 MED13L MED18 MED21 MED28 MED9 MELK MELTF MET METTL23 METTL2A METTL2B METTL6 METTL8 MFGE8 MFSD12 MGAT1 MGAT4A MICAL3 MICALL1 MIDEAS MKLN1 MLIP MLLT3 MMAB MMACHC MOAP1 MOB3A MON2 MORN1 MPHOSPH8 MPRIP MPZL1 MR1 MRE11 MRM3 MRPL11 MRPL19 MRPL37 MRPL42 MRPS10 MRPS15 MRPS27 MRPS30 MRTO4 MSANTD4 MSH2 MSTO1 MTARC1 MTCL2 MTG2 MTHFD1 MTHFD2 MTIF3 MTMR2 MTMR3 MTPAP MTR MTRR MTURN MTUS1 MXD1 MXRA7 MYBL1 MYBL2 MYCBP2 MYH10 MYH14 MYO6 MYO9B N4BP2L2 NANOS1 NAP1L1 NAPB NASP NAXE NBPF1 NBPF3 NCAM1 NCAPD2 NCAPG NCBP2 NCBP3 NCKAP1 NCOA5 NCR3LG1 NDE1 NDEL1 NDUFS1 NDUFV3 NEIL1 NELFE NEU3 NF1 NF2 NFATC2IP NFIX NHSL1 NIBAN1 NKTR NMT2 NOC3L NOCT NOL11 NOM1 NOP56 NOP58 NOTCH2 NPIPB4 NPLOC4 NPM1 NR3C2 NRCAM NRDE2 NRP2 NSUN3 NSUN4 NTAN1 NUCB1 NUDT19 NUF2 NUMA1 NUP155 NUP43 NUP50 OAZ1 ODF2L OGA OGFOD1 OIP5 OPA1 OPA3 ORC2 ORC6 OSBPL8 OTUD3 OXNAD1 OXR1 OXSR1 PAICS PAIP2B PAK2 PALB2 PAM PANK2 PAQR5 PARD6B PATJ PAWR PAXIP1 PBX1 PCBP2 PCDH19 PCDH7 PCDH9 PCK2 PCM1 PCMTD1 PCNA PCNX2 PCSK6 PDCD4 PDE10A PDE12 PDE1B PDE4DIP PDE8A PDK1 PDP2 PDXK PDZRN3 PEX26 PEX5 PFAS PGGT1B PGK1 PGM2 PGPEP1 PHACTR4 PHAX PHC2 PHF14 PHF3 PHF5A PHF7 PHKA1 PHRF1 PHYKPL PIBF1 PICALM PIGF PIGM PIK3R1 PIK3R4 PIP5K1A PIP5K1C PKD1 PLCXD1 PLD3 PLEKHB2 PLEKHG3 PLPBP PMM2 PNO1 PNPLA3 PNPO PNPT1 POLA1 POLA2 POLDIP3 POLH POLR1A POLR1D POLR1E POLR2D POLR2J POLR3D POP4 POPDC1 POU2F1 PPHLN1 PPIA PPIG PPIL3 PPIL4 PPP1R10 PPP1R12A PPP1R12B PPP2R2A PPP2R3B PPP2R5A PRELID2 PRELID3A PREPL PREX1 PRKAA1 PRKAR2A PRKCA PRKCI PRKCSH PRKG1 PRKRA PROSER3 PRPF40A PRR14L PRRC2C PRXL2A PSD3 PSMB2 PSMD11 PSMD12 PSME3IP1 PSPC1 PTBP2 PTCH1 PTEN PTP4A2 PTPN14 PTPN18 PTPN21 PUM2 PUM3 PURB PUS1 PUS7 PUS7L PXMP4 QKI QPCTL R3HDM1 RAB11FIP4 RAB39A RABL3 RAD1 RAD50 RALGAPB RAP1B RARS2 RASA2 RASSF8 RB1CC1 RBBP4 RBBP9 RBM15 RBM19 RBM26 RBM28 RBM3 RBM39 RBM48 RBM5 RBSN RCC1 RCOR3 RECQL4 RELL1 REPS1 RERE RFC2 RFC3 RFTN1 RFWD3 RHBDD1 RHOF RHPN2 RIF1 RIMS3 RMDN1 RMI2 RNASEH2C RNF11 RNF114 RNF123 RNF13 RNF138 RNF216 RNF24 RNF40 RNFT2 ROBO1 RPAIN RPL14 RPL23 RPL27A RPL28 RPL32 RPL34 RPL37 RPL37A RPL39 RPL7L1 RPS16 RPS19 RPS24 RPS25 RPS3A RRP36 RSAD1 RSF1 RSPH10B2 RSRC2 RTCA RTL6 RUMY2 RYK SAMHD1 SAP130 SART1 SBNO2 SCAF11 SCAP SCO1 SDE2 SDHA SDHAF1 SDHAF4 SDHC SEC16A SEC24A SEC31A SEC62 SELENOO SELENOT SEMA4B SENP2 SENP6 SEPTIN2 SERBP1 SERPINF1 SERTAD4 SESN2 SESN3 SFT2D2 SFXN1 SGO1 SGPP2 SGTB SH2D4A SH3RF3 SHOC2 SHTN1 SIAH2 SIM2 SIMC1 SINHCAF SIPA1L2 SIRAL2 SIRPA SIRT6 SLC15A4 SLC16A1 SLC16A10 SLC16A14 SLC19A1 SLC1A4 SLC20A1 SLC20A2 SLC25A27 SLC25A29 SLC25A3 SLC25A6 SLC26A2 SLC30A4 SLC35A3 SLC35B4 SLC35D4 SLC35E2B SLC35F5 SLC35G2 SLC39A9 SLC41A1 SLC60A2 SLC6A6 SLC9A7 SLFN11 SLIT2 SLMAP SLX4 SMC4 SMTN SMU1 SMYD4 SNRPD1 SNRPD3 SNX22 SNX5 SOAT1 SOBP SOX13 SPAG9 SPC24 SPECC1 SPHK2 SPPL2A SPRING1 SPRYD7 SPTBN2 SQLE SRFBP1 SRP9 SRPK1 SRPK2 SRRT SSBP1 SSH2 SSR1 SSR3 ST3GAL1 STAG2 STARD13 STARD7 STAU1 STEAP3 STEEP1 STK11 STK24 STK35 STK4 STUB1 STX2 STX8 STYXL1 SUDS3 SUGP2 SUGT1 SUMF2 SUN1 SUN2 SUV39H2 SYAP1 SYDE1 SYNJ2BP SYT11 TAB1 TAF13 TAF1B TAF1D TAF2 TAF4B TAF8 TANC2 TARBP1 TARDBP TASOR TASOR2 TBC1D22A TBC1D4 TBP TBX18 TCEANC2 TCERG1 TCF3 TCFL5 TCP11L1 TEAD1 TENM3 TENT4A TFRC TGOLN2 THAP12 THEM4 THUMPD2 TIAL1 TICRR TIMELESS TIMM29 TIMM50 TIMM8A TIMM9 TIMMDC1 TIPIN TJP1 TMBIM1 TMED4 TMEM120B TMEM132E TMEM185B TMEM209 TMEM218 TMEM230 TMEM65 TMOD3 TMPO TMT1A TMTC4 TNFRSF13C TNRC6A TNRC6C TOP3A TPD52L2 TPH1 TPP2 TPT1 TRA2A TRA2B TRAF5 TRAF6 TRAK2 TRAM1 TRAPPC13 TRIM16 TRIM24 TRIM28 TRIM65 TRMT2B TRPS1 TRPV2 TRUB2 TSEN2 TSHZ3 TSPAN18 TTC13 TTC19 TTC23 TTC28 TTC38 TTC5 TTC9C TTF2 TTI1 TTLL4 TUBB4A TUBG2 TUSC3 TXNDC16 TXNL1 TXNL4B TXNRD1 TYK2 TYW3 U2AF2 UBA2 UBC UBE2L3 UBE2T UBE2Z UBE3B UBE3C UBE3D UBIAD1 UBQLN1 UBXN2A UBXN7 UCHL5 UFSP1 UGGT1 UGGT2 UNK UPF3A URI1 USP22 USP34 USP44 VAPB VCAN VDAC1 VEZT VHL VIRMA VPS29 VPS37B VPS41 VPS53 VPS8 VSIG10 WASF2 WDR12 WDR43 WDR70 WDR73 WDR76 WDR90 WIPI2 WSB1 XIAP XPNPEP3 XPO6 XPR1 XRCC2 XRCC5 YARS2 YBEY YIPF4 YPEL2 YTHDC1 YWHAE YWHAH ZBED4 ZBTB25 ZBTB40 ZBTB47 ZBTB7B ZC3H11A ZC3HAV1 ZDHHC2 ZDHHC20 ZDHHC3 ZEB1 ZFP14 ZFP30 ZFP64 ZFYVE26 ZFYVE9 ZMYM1 ZNF100 ZNF121 ZNF146 ZNF155 ZNF211 ZNF221 ZNF224 ZNF225 ZNF226 ZNF227 ZNF234 ZNF235 ZNF25 ZNF260 ZNF264 ZNF267 ZNF283 ZNF324B ZNF326 ZNF329 ZNF331 ZNF337 ZNF33B ZNF382 ZNF383 ZNF397 ZNF426 ZNF431 ZNF440 ZNF445 ZNF449 ZNF45 ZNF460 ZNF471 ZNF500 ZNF516 ZNF519 ZNF526 ZNF529 ZNF536 ZNF546 ZNF557 ZNF562 ZNF565 ZNF566 ZNF568 ZNF570 ZNF571 ZNF573 ZNF587 ZNF598 ZNF620 ZNF621 ZNF623 ZNF638 ZNF639 ZNF652 ZNF678 ZNF711 ZNF714 ZNF724 ZNF780B ZNF79 ZNF791 ZNF792 ZNF793 ZNF83 ZNF839 ZNF850 ZNF852 ZNF875 ZNF92 ZNHIT6 ZP3 ZXDB ZXDC ZYG11B
